Paper: PMC10773130 (part 2 of 3)
Gene lists read by software from the paper's tables and supplementary files (Rummagene). Names were converted to human gene symbols, whatever the organism studied; row order is not kept.

Column: 40364_2023_554_MOESM6_ESM.xlsx-DL_novel-symbol
Caption: colon cancer (COAD), breast cancer (BRCA), and ovarian cancer (OV) cases from TCGA (Fig. **S6**)  Supplementary Material 6
Genes (2322): A1CF, A2M, AAAS, AADAC, AARS1, ABAT, ABCA1, ABCA5, ABCA6, ABCA8, ABCB4, ABCC2, ABCC3, ABCC6, ABCD4, ABCG2, ABCG5, ABCG8, ABHD11, ABHD14A-ACY1, ABHD17A, ABHD3, ABHD6, ABI1, ABLIM1, ABLIM3, ABRACL, ABTB3, ACAA1, ACAA2, ACACB, ACAD10, ACAD8, ACADVL, ACAT1, ACBD4, ACBD5, ACHE, ACIN1, ACMSD, ACO1, ACO2, ACOT12, ACOT2, ACOX1, ACOX2, ACOX3, ACP2, ACSF2, ACSF3, ACSL1, ACSL5, ACSM2A, ACSM2B, ACSM3, ACSM5, ACSS1, ACSS2, ACSS3, ACTB, ACTG1, ACTL6A, ACTN1, ACTN4, ACVR2B, ADAM15, ADAMTSL2, ADAP2, ADAT2, ADCY1, ADD1, ADGRA3, ADGRG1, ADGRG6, ADGRV1, ADH1A, ADH1B, ADH1C, ADH4, ADH6, ADI1, ADIPOR1, ADIPOR2, ADK, ADRA1A, AFDN, AFM, AFMID, AFP, AFTPH, AGAP4, AGBL2, AGFG2, AGMO, AGPAT3, AGT, AGXT, AGXT2, AHCY, AHNAK, AHSG, AIG1, AIRIM, AK3, AK4, AKAP1, AKAP11, AKAP13, AKAP6, AKAP9, AKNA, AKR1A1, AKR1C1, AKR1C2, AKR1C4, AKR1C8, AKR1D1, AKR7A3, AKR7L, AKT2, AKTIP, ALAD, ALB, ALCAM, ALDH1A1, ALDH1A2, ALDH1B1, ALDH1L1, ALDH2, ALDH6A1, ALDH8A1, ALDOB, ALG12, ALPL, AMBP, AMBRA1, AMDHD1, AMDHD2, AMFR, AMOTL1, AMY2B, AMZ2, ANAPC16, ANAPC2, ANAPC5, ANG, ANGPTL3, ANGPTL4, ANKHD1-EIF4EBP3, ANKRD12, ANKRD13A, ANKRD36, ANKRD36C, ANKRD37, ANKRD42, ANKRD46, ANKS3, ANKZF1, ANP32A, ANPEP, ANXA11, ANXA2, ANXA6, ANXA7, ANXA9, AOPEP, AOX1, AP1B1, AP2A2, AP2B1, APEH, APLP2, APMAP, APOA1, APOB, APOC1, APOC3, APOE, APOF, APOH, APOL1, APOM, APOO, APTX, AQP3, AQP7, AQP9, AR, ARAP1, ARF4, ARFGAP2, ARFGAP3, ARFIP2, ARFRP1, ARG1, ARHGAP11A-SCG5, ARHGAP15, ARHGAP17, ARHGEF10L, ARHGEF12, ARHGEF2, ARHGEF40, ARHGEF5, ARHGEF7, ARIH2, ARMC5, ARMC6, ARMCX5-GPRASP2, ARNT, ARPC2, ARRB2, ARSA, ARSL, ARVCF, ASAH1, ASB13, ASCC1, ASCC2, ASGR1, ASGR2, ASH1L, ASL, ASMTL, ASNSD1, ASPDH, ASPG, ASPH, ASPSCR1, ASS1, ASTE1, ASTN2, ATF1, ATG13, ATG2A, ATG4A, ATG4B, ATOSA, ATP11C, ATP5F1B, ATP5MF-PTCD1, ATP6V0A1, ATP6V0D1, ATP8B1, ATRX, ATXN2L, AVPI1, AZGP1, B4GALT2, BAAT, BAG6, BAHD1, BAIAP2, BANP, BAP1, BAZ2B, BBC3, BCAP31, BCAR1, BCHE, BCKDHB, BCKDK, BCL2L13, BCLAF1, BCO2, BDH1, BDH2, BGN, BHMT, BIN1, BIRC6, BIVM-ERCC5, BMAL1, BMP1, BMS1, BNIP2, BOK, BPHL, BRAT1, BRD8, BRD9, BTAF1, BTN3A1, BUD23, BZW1, C11orf24, C12orf43, C1R, C1RL, C1S, C1orf159, C2orf42, C2orf72, C3, C3orf38, C3orf85, C4A, C4B, C4BPA, C4BPB, C5, C5orf22, C6, C8A, C8B, C8G, C9, CA5A, CABIN1, CACFD1, CAD, CALD1, CAMK1, CAMKK2, CAMTA2, CANT1, CAP1, CAPN1, CAPN15, CAPNS1, CAPZA2, CARD10, CARS1, CASC3, CASKIN2, CAST, CAT, CBR4, CBS, CBX1, CC2D1A, CCAR1, CCDC120, CCDC142, CCDC22, CCDC51, CCHCR1, CCL16, CCM2, CCNB1IP1, CCNK, CCNL1, CCNL2, CCNT2, CD151, CD36, CD4, CD47, CD5L, CD6, CD81, CD96, CDC14B, CDC42BPA, CDC42EP1, CDC42SE2, CDCA7L, CDH23, CDHR5, CDK10, CDK9, CDO1, CDPF1, CELF1, CEP250, CEPT1, CERS2, CERS4, CES1, CES2, CES3, CES4A, CES5A, CFHR1, CFHR2, CFHR4, CFLAR, CGNL1, CHAD, CHD9, CHDH, CHFR, CHI3L1, CHID1, CHKA, CHLSN, CHN2, CHP1, CHPT1, CHRD, CHST13, CHTF8, CIBAR1, CIDEB, CIRBP, CIRSR, CLASRP, CLDN14, CLEC10A, CLEC1B, CLEC4M, CLIC1, CLIP1, CLK3, CLMN, CLPTM1L, CLPX, CLSTN1, CLSTN3, CLU, CLYBL, CMBL, CMTR1, CNDP1, CNDP2, CNOT12, CNOT3, CNPY3, CNST, CNTFR, CNTLN, COASY, COBL, COBLL1, COG1, COL18A1, COL6A1, COLQ, COMMD3-BMI1, COP1, COPB1, COPB2, COPE, COPS3, COPS5, COQ5, CORO7-PAM16, CP, CPB2, CPED1, CPM, CPN1, CPN2, CPNE1, CPNE3, CPS1, CPSF6, CPSF7, CPVL, CRAT, CREB3L4, CRELD2, CREM, CRIP2, CRKL, CRP, CRYL1, CRYZ, CRYZL2P-SEC16B, CSAD, CSNK1D, CSRNP1, CSTF1, CTBP1, CTC1, CTDNEP1, CTDSP1, CTDSP2, CTH, CTIF, CTNNA3, CTNNBL1, CTSB, CTSH, CUX2, CWC25, CXXC1, CXXC5, CYB5A, CYFIP1, CYP1A2, CYP27A1, CYP2A6, CYP2A7, CYP2B6, CYP2C8, CYP2C9, CYP2D6, CYP2D7, CYP2E1, CYP2J2, CYP39A1, CYP3A4, CYP3A5, CYP4A11, CYP4A22, CYP4F12, CYP4F2, CYP4X1, CYREN, CYRIA, CYTH1, D2HGDH, DAAM1, DAB1, DAO, DAPK3, DBH, DCAF11, DCAF16, DCAF4, DCAF5, DCAF6, DCN, DCPS, DCUN1D4, DCUN1D5, DCXR, DDAH1, DDB1, DDC, DDX39A, DDX6, DECR1, DECR2, DEF8, DELE1, DENND10, DENND2B, DENND4B, DGAT2, DGCR2, DGCR6L, DGKA, DGKZ, DGLUCY, DHCR24, DHCR7, DHDDS, DHODH, DHRS1, DHRS2, DHRS3, DHRS4, DHTKD1, DHX15, DHX16, DHX36, DHX58, DIAPH1, DIAPH2, DIDO1, DIS3L, DLC1, DMGDH, DMTN, DNAJB12, DNAJC10, DNAJC12, DNAJC22, DNAJC25-GNG10, DNAJC4, DNASE1L1, DOK4, DOP1A, DPH7, DPP3, DPP7, DPP9, DPYS, DRAM2, DST, DTNB, DTX2, DUS3L, DUSP1, DUSP12, DUSP16, DUSP3, DVL2, DYNLT3, DYNLT5, E4F1, EBNA1BP2, ECD, ECH1, ECHDC2, ECHS1, ECM2, EDEM2, EDEM3, EEF1D, EGFR, EHBP1, EHD1, EHHADH, EHMT1, EI24, EIF2AK1, EIF2AK4, EIF3C, EIF3CL, EIF4A2, EIF4ENIF1, EIF4G1, EIF5, EIF5A, EIPR1, ELAC2, ELF1, ELFN1, ELL2, ELMO2, ELOVL5, EMC7, EML1, ENG, ENGASE, ENO3, ENOSF1, ENPP1, ENPP2, ENTPD5, ENTPD6, ENTR1, ENTREP3, EP400, EPAS1, EPB41, EPB41L1, EPB41L2, EPB41L4B, EPB41L5, EPHA1, EPHX1, EPHX2, EPN1, EPS15L1, EPS8, EPS8L2, EPSTI1, ERC1, ERCC6, ERGIC1, ERI3, ERLIN1, ERLIN2, ERMAP, ERMARD, ERRFI1, ESD, ESPL1, ESPN, ESR1, ESRP2, ESS2, ETNK2, EVA1A, EVL, EWSR1, EXOC3L4, F10, F11, F12, F13B, F2, F5, F7, FAAH, FAAP100, FABP1, FAHD2A, FAHD2B, FAM114A1, FAM13A, FAM163B, FAM193B, FAM20A, FAM234A, FAM3A, FANCC, FARP1, FARSB, FASN, FASTK, FASTKD4, FAXDC2, FBH1, FBP1, FBXL15, FBXO3, FBXO31, FBXO4, FBXO42, FBXO46, FBXO6, FBXO7, FBXW2, FBXW5, FCAMR, FCGR1A, FCGRT, FCRL6, FDPS, FDXR, FES, FETUB, FGA, FGB, FGD5, FGFR4, FGG, FGGY, FGL1, FHIP1B, FKBP5, FLII, FLOT1, FLOT2, FMO3, FMO5, FN1, FNBP4, FNDC3A, FOXN2, FOXN3, FPGS, FRMD4B, FTCD, FUBP1, FUBP3, FUOM, FURIN, FUS, FXYD6-FXYD2, FYB1, FYB2, G3BP1, G6PC1, GADD45B, GADD45G, GAK, GALE, GALK1, GALK2, GALNT11, GALNT18, GANC, GAPDH, GAPVD1, GART, GAS2, GATA4, GATAD2A, GATB, GATM, GBA1, GBE1, GBP2, GBP4, GBP5, GC, GCAT, GCGR, GCK, GCKR, GCLC, GDAP2, GDPD5, GFOD2, GFRA1, GGA1, GGCX, GGNBP2, GGT5, GGT7, GHR, GIGYF2, GIPC1, GK, GLDC, GLMP, GLO1, GLS2, GLT1D1, GLT8D1, GLTPD2, GLUD1, GLYAT, GLYATL1, GLYCTK, GLYR1, GMDS, GNAO1, GNE, GNG12, GNMT, GNPAT, GOLGA4, GOLGA5, GOLGA8B, GOLGB1, GOLIM4, GOT2, GPAM, GPANK1, GPAT3, GPAT4, GPBP1, GPBP1L1, GPD1, GPHN, GPHRA, GPHRB, GPLD1, GPNMB, GPR108, GPR137, GPRC5C, GPS1, GPT2, GPX3, GPX4, GRAMD2B, GRAMD4, GRAP, GRB10, GRB14, GRHPR, GRINA, GRN, GRTP1, GSDMD, GSN, GSTA1, GSTA2, GSTM1, GSTM2, GSTM4, GSTT2B, GTF2H2, GTF2H2C, GTF3C2, GTF3C6, GTPBP6, GUK1, GUSB, GYG2, GYS1, H2AC6, HAAO, HABP2, HACL1, HACL2, HADHA, HADHB, HAGH, HAL, HAMP, HAO1, HAO2, HBS1L, HDAC1, HDAC3, HDAC5, HDGF, HDHD5, HDLBP, HEATR5A, HEMK1, HERC1, HERPUD1, HFE, HGD, HGFAC, HGSNAT, HIBADH, HINFP, HIRA, HJV, HLA-A, HLA-C, HLA-DMB, HLA-DRB5, HLA-E, HLCS, HLF, HM13, HMBOX1, HMGB1, HMGCL, HMGCS1, HMGCS2, HMOX2, HNF4A, HNF4G, HNMT, HNRNPA2B1, HNRNPC, HNRNPD, HNRNPH3, HNRNPK, HNRNPM, HNRNPR, HNRNPUL1, HOOK2, HP, HP1BP3, HPCAL1, HPD, HPN, HPR, HPS5, HPX, HRG, HS2ST1, HSD11B1, HSD17B10, HSD17B13, HSD17B2, HSD17B4, HSD17B6, HSD17B7, HSD3B7, HSDL2, HSF1, HSPA8, HSPBP1, HTATSF1, HTT, HUS1, HVCN1, HYAL2, IDH1, IDH3B, IDNK, IDUA, IFIT1, IFRD2, IFT25, IGF1, IGF2R, IGFALS, IGFBP1, IGFBP3, IGSF8, IKZF5, IL10RA, IL13RA2, IL17RB, IL1R1, IL1RAP, IL27, IL4R, IL6R, ILF3, IMMT, IMPA1, ING4, ING5, INO80D, INO80E, INPP1, INPPL1, INS-IGF2, INSIG1, INTS10, INTS11, INTS14, IP6K2, IQSEC1, IRF3, IRF7, ISG20L2, IST1, ISY1-RAB43, ITFG2, ITGAL, ITGB1BP1, ITGB2, ITGB5, ITIH1, ITIH2, ITIH3, ITPR2, ITSN1, IVD, JMJD1C, JMJD7-PLA2G4B, JMJD8, JUP, KALRN, KANK1, KANK2, KANSL2, KAT2A, KATNB1, KCNK5, KCNMA1, KCNN2, KDELR2, KDF1, KDM1A, KDM4B, KDM5D, KDM8, KEAP1, KHDC4, KHK, KHNYN, KIAA1191, KIAA1217, KIF12, KIF19, KIF1B, KIF1C, KIF22, KIFC3, KLC4, KLF12, KLF15, KLF6, KLHDC2, KLHDC4, KLHL18, KLHL20, KLHL22, KLHL24, KLHL28, KLHL36, KMO, KMT2C, KMT5B, KNG1, KPNA1, KRT8, LAMB3, LAMP2, LAP3, LAPTM4A, LARP4, LARP7, LAS1L, LBP, LCAT, LCP1, LDB2, LDHA, LDLRAD4, LDLRAP1, LENG8, LEPR, LGALS3BP, LGMN, LGR4, LHPP, LILRB1, LILRB5, LIMS2, LIPA, LIPC, LLGL2, LMBRD1, LMF1, LMF2, LMNTD2, LMO2, LMO7, LOC102723553, LOC102724023, LOC102724428, LOC102724560, LOC102724594, LOC102724652, LOC127933115, LOC128071547, LPCAT1, LPGAT1, LPIN2, LPP, LPXN, LRCOL1, LRP5, LRRC14, LRRC20, LRRC41, LRRC42, LRRC75B, LRRFIP1, LRRFIP2, LSM14B, LSS, LTA4H, LTBP4, LTBR, LUC7L, LUC7L2, LUC7L3, LYPLA1, LYRM1, M6PR, MACF1, MACROH2A1, MADD, MAEA, MAGT1, MAL2, MAMDC4, MAN1A1, MAN2B2, MAN2C1, MANBAL, MAOB, MAP3K13, MAP7D1, MAPK12, MAPK3, MAPK8, MAPK8IP3, MAPKAPK2, MARCHF2, MARCHF7, MARCHF8, MASP1, MAST2, MAT1A, MATR3, MAU2, MAX, MBD1, MBD6, MBNL3, MBTPS1, MCC, MCCC1, MCM3, MCM3AP, MCOLN1, MCRS1, MECR, MED1, MED24, MEF2C, MEN1, MERTK, MEST, METTL13, METTL25B, MFN2, MFSD12, MFSD2A, MGA, MGAT1, MGAT4B, MGLL, MGRN1, MGST1, MIA2, MIA3, MICAL2, MICAL3, MICU1, MIGA2, MINK1, MKNK1, MLH1, MLIP, MLLT10, MLPH, MLXIPL, MMAB, MMACHC, MMUT, MOCS1, MOGAT1, MOGAT2, MORF4L2, MPC1, MPDZ, MPPE1, MPPED1, MPRIP, MPST, MRC1, MROH2A, MRPL18, MRPL43, MRPL55, MRPS18B, MRPS2, MRPS9, MRTFA, MS4A6A, MSMO1, MSRA, MST1, MSTO1, MT1A, MT1H, MT1X, MTARC2, MTCH2, MTERF4, MTFR1, MTFR1L, MTHFD1, MTIF3, MTMR14, MTMR4, MTUS1, MUS81, MVB12A, MVD, MVP, MXI1, MYH10, MYH14, MYL5, MYLK, MYO16, MYO1B, MYO5B, MYORG, N4BP2, NAA16, NAA60, NAAA, NABP1, NADK, NADK2, NADSYN1, NAE1, NAGA, NAGS, NAIF1, NAIP, NAP1L4, NAPA, NAPRT, NARF, NARS1, NARS2, NAV2, NBEAL2, NBPF1, NBPF10, NBPF11, NBPF12, NBPF14, NBPF15, NBPF20, NBPF26, NBPF3, NBPF8, NBPF9, NBR1, NCF1, NCLN, NCOA2, NCOA4, NCOA6, NCOA7, NCOR1, NDEL1, NDFIP1, NDRG1, NDRG2, NDST1, NDUFAF1, NDUFAF3, NDUFAF4, NDUFV2, NECTIN2, NEIL1, NEIL2, NELFCD, NELFE, NEMF, NEU4, NEURL1, NFE2L1, NFIC, NFIL3, NFKB2, NFRKB, NFX1, NFYC, NGEF, NHERF1, NHERF2, NIBAN2, NIF3L1, NINL, NIPSNAP1, NIT1, NKTR, NLN, NLRX1, NMD3, NME7, NMRK1, NNMT, NOC2L, NOLC1, NOP58, NOTCH2, NPBWR1, NPHP4, NPIPA9, NPIPB15, NPL, NPLOC4, NPRL3, NQO2, NR0B2, NR1H3, NR1H4, NR1I3, NR4A2, NRP1, NSMCE4A, NSMF, NT5C2, NT5C3B, NTHL1, NUCB2, NUDC, NUDT22, NUDT5, NUDT9, NUMA1, NUMB, NUP88, NUS1, NXF1, OAF, OAT, OAZ1, OAZ2, OCEL1, OCIAD1, ODF2, ODR4, OGA, OGDH, OGDHL, OGFOD3, OIT3, OPTN, ORAI3, ORC3, ORM1, ORM2, ORMDL3, OSBPL8, OSBPL9, OSGEPL1, OSGIN1, OTC, OXNAD1, OXR1, P4HA1, P4HA2, P4HB, PABPC1, PACSIN2, PACSIN3, PAH, PAK1, PAK4, PALM2AKAP2, PAM, PAN2, PANK1, PARG, PARP12, PARP16, PARP6, PARP9, PARVB, PARVG, PATL1, PBLD, PBRM1, PC, PCBD1, PCBP2, PCBP4, PCCA, PCCB, PCIF1, PCK1, PCK2, PCOLCE, PCSK7, PCYT1A, PCYT2, PDCD11, PDCD1LG2, PDE4DIP, PDIA5, PDK2, PDLIM2, PDXDC1, PDZK1, PECR, PEF1, PEMT, PEPD, PER1, PEX11G, PEX14, PEX5, PFKFB1, PFKFB3, PFKM, PGGHG, PGLYRP2, PGM2, PGS1, PHAF1, PHB2, PHC2, PHF2, PHF20L1, PHGDH, PHIP, PHKB, PHLDB2, PHLDB3, PHLPP1, PHRF1, PHYH, PI4KB, PICALM, PICK1, PID1, PIDD1, PIGL, PIGO, PIGR, PIK3AP1, PIK3C2G, PIK3R4, PIK3R5, PIPOX, PISD, PITPNA, PITPNB, PITPNC1, PKD2, PKIG, PKLR, PKM, PLA1A, PLA2G12B, PLA2G15, PLA2G6, PLCG2, PLD1, PLD3, PLEKHA1, PLEKHA4, PLEKHA6, PLEKHA7, PLEKHG3, PLG, PLGLB1, PLIN2, PLIN5, PLOD1, PLOD3, PLPP1, PLPP3, PLPPR2, PLS3, PLSCR4, PLXNB1, PLXNB2, PML, PNISR, PNKD, PNPLA2, PNPLA3, PNPLA4, PNPLA6, PNPLA7, PNRC1, POLD2, POLR1D, POLRMT, POM121C, PON1, PON2, PON3, POR, POSTN, PPARA, PPARD, PPARGC1A, PPFIBP2, PPHLN1, PPIE, PPIG, PPP1R12B, PPP1R12C, PPP1R16A, PPP1R7, PPP2R3C, PPP2R5A, PPP3CB, PPP4C, PPP4R3A, PPP4R3B, PPP6R2, PRDX5, PREP, PRKAB2, PRKAG2, PRKAR1A, PRKAR1B, PRKCA, PRKCSH, PRKD2, PRLR, PRMT1, PRMT2, PRMT2IP, PRMT7, PROC, PRODH, PRODH2, PROS1, PROX1, PROZ, PRPF3, PRPF38B, PRPF40A, PRPSAP1, PRPSAP2, PRR14, PRUNE1, PSAP, PSD4, PSMA5, PSMB7, PSMC3, PSMD4, PSMF1, PTBP1, PTGES3, PTGR1, PTK2, PTK2B, PTMS, PTOV1, PTPA, PTPN18, PTPN23, PTPN3, PTPN4, PTPRC, PTPRH, PTPRK, PUM1, PUM2, PWWP3A, PXDC1, PXK, PXN, PYCR1, PYGL, PZP, QDPR, QPRT, QSOX1, QTRT1, R3HCC1L, RAB17, RAB34, RAB3D, RAB5B, RABEPK, RABL2A, RAD54L2, RAI14, RALY, RANBP3, RANBP9, RANGAP1, RAP1GAP, RAP2C, RAPGEF4, RAPH1, RARA, RARS2, RASGEF1B, RASSF4, RASSF7, RAVER1, RBAK-RBAKDN, RBFOX2, RBL2, RBM10, RBM17, RBM23, RBM4, RBM42, RBM47, RBM4B, RBM5, RBM6, RBMX, RBP4, RBP5, RCC1, RCL1, RDH13, RDH16, RDH5, RECQL, RECQL5, REEP6, RER1, REST, RETSAT, RFTN1, RFX5, RFXANK, RGL2, RGL3, RGN, RGPD3, RGPD4, RGPD5, RGPD8, RGS12, RGS14, RHBDD3, RHOT2, RHOU, RIC8A, RIDA, RIOK3, RIOX2, RMDN1, RMND5B, RNF111, RNF123, RNF128, RNF13, RNF14, RNF167, RNF185, RNF220, RNF4, RNF40, RNF41, RNF44, RNH1, RNPC3, RNPS1, RORA, RPH3AL, RPL3, RPL34, RPL36A-HNRNPH2, RPL7, RPN2, RPP30, RPS6KB2, RRBP1, RSRC2, RTTN, RUFY3, RUVBL1, RUVBL2, RXRA, RXRB, SAA2-SAA4, SAE1, SAFB, SAFB2, SAMD4A, SAP130, SARDH, SBDS, SCAF11, SCAMP3, SCAP, SCAPER, SCARB1, SCN9A, SCP2, SCRN2, SCRN3, SCYL3, SDC1, SDC2, SDC4, SDCCAG8, SDF4, SDR39U1, SDS, SDSL, SEC13, SEC14L1, SEC14L2, SEC23B, SEC24B, SEC24C, SEC24D, SEC31A, SEC61A1, SEC61A2, SECISBP2, SEL1L, SELENBP1, SELENOO, SELENOP, SELP, SEMA4C, SEMA4G, SENP2, SEPHS1, SEPTIN2, SEPTIN4, SEPTIN7, SEPTIN8, SEPTIN9, SERGEF, SERINC1, SERINC2, SERINC3, SERPINA1, SERPINA10, SERPINA11, SERPINA12, SERPINA5, SERPINA6, SERPINA7, SERPINC1, SERPIND1, SERPINF1, SERPINF2, SERPING1, SETBP1, SF1, SF3B1, SF3B2, SFPQ, SFXN1, SFXN2, SFXN4, SFXN5, SGMS1, SGSH, SH2B1, SH2D3C, SH2D4A, SH3BP2, SH3GL1, SH3RF2, SH3TC1, SH3YL1, SHC1, SHF, SHFL, SHH, SHKBP1, SHLD2, SHMT1, SHMT2, SHPRH, SHROOM3, SIDT2, SIGIRR, SIGLEC1, SIK1, SIL1, SIRAL1, SIRAL2, SIRPA, SIRT3, SIRT5, SIVA1, SKI, SKIC2, SLAIN2, SLC10A1, SLC12A7, SLC12A9, SLC13A5, SLC16A10, SLC16A2, SLC17A2, SLC17A4, SLC17A9, SLC19A1, SLC20A2, SLC22A1, SLC22A10, SLC22A25, SLC22A7, SLC23A1, SLC23A2, SLC25A13, SLC25A18, SLC25A20, SLC25A25, SLC25A27, SLC25A30, SLC25A34, SLC25A42, SLC25A44, SLC25A47, SLC27A1, SLC27A2, SLC27A5, SLC28A1, SLC29A1, SLC2A2, SLC2A8, SLC2A9, SLC35B3, SLC37A1, SLC37A3, SLC37A4, SLC38A10, SLC38A3, SLC38A4, SLC38A9, SLC39A11, SLC39A13, SLC39A14, SLC39A5, SLC39A8, SLC3A2, SLC40A1, SLC41A2, SLC43A1, SLC43A2, SLC43A3, SLC45A3, SLC47A1, SLC4A4, SLC51A, SLC5A6, SLC66A2, SLC66A3, SLC67A1, SLC67A2, SLC68A1, SLC6A12, SLC6A13, SLC7A5, SLC7A6OS, SLC7A9, SLC9A6, SLC9A9, SLC9B2, SLCO1B1, SLCO1B3, SLCO2B1, SMAP2, SMARCA1, SMARCC2, SMC5, SMCO4, SMG1, SMIM46, SMNDC1, SMOC1, SMPD1, SMPD4, SMPDL3A, SMUG1, SMURF1, SNED1, SNRNP70, SNUPN, SNX11, SNX19, SNX4, SOCS6, SORBS1, SORBS2, SORBS3, SORD, SOX13, SOX5, SP100, SP2, SPART, SPATA20, SPATA6L, SPATS2L, SPEN, SPG21, SPHK2, SPOCK2, SPOP, SPP2, SPPL2A, SPPL2B, SPRY1, SPSB3, SPTBN1, SPTLC3, SQOR, SQSTM1, SRD5A1, SRD5A2, SREBF1, SREK1, SRGAP2, SRGAP2C, SRPRB, SRRM1, SRRM2, SRRT, SRSF10, SRSF4, SRSF5, SRSF7, SS18L1, SSBP3, SSH3, SSR1, SSR4, ST20-MTHFS, ST3GAL1, ST3GAL6, ST6GAL1, STAB1, STAP2, STARD10, STARD3, STARD7, STAT2, STAU1, STAU2, STEAP3, STK25, STK3, STK38, STK40, STOM, STOML1, STRADB, STRBP, STT3B, STX17, STX18, STYXL1, SUCLG2, SULT1A2, SULT1E1, SULT2A1, SUN1, SUN2, SUOX, SUPT20H, SUPT5H, SUPT7L, SURF1, SYNE1, SYNE2, SYNJ2BP-COX16, SYT17, SYT7, SYTL2, SYTL4, SYVN1, TACC1, TACC2, TANGO2, TANGO6, TANK, TAPBP, TARS2, TAT, TAX1BP1, TBC1D1, TBC1D10C, TBC1D13, TBC1D14, TBC1D17, TBC1D2, TBC1D2B, TBC1D3H, TBC1D3I, TBC1D3L, TBC1D5, TBC1D8, TBC1D9, TBC1D9B, TBX15, TCAF1, TCEA2, TCEAL1, TCERG1, TCF25, TCF4, TCIRG1, TCTN1, TDO2, TDRD3, TDRKH, TECPR1, TEK, TELO2, TENM1, TEPSIN, TEX10, TEX2, TF, TFB1M, TFDP1, TFE3, TFG, TFIP11, TFPI, TFR2, TGDS, TGFBI, TGM2, THAP7, THBS3, THEM6, THEMIS2, THNSL2, THRAP3, TIA1, TICAM1, TIE1, TIMCC, TIMD4, TIMP3, TINAGL1, TJAP1, TJP1, TKFC, TLCD4-RWDD3, TLE1, TLE5, TLE6, TLN2, TM7SF2, TM7SF3, TM9SF2, TM9SF4, TMBIM1, TMBIM6, TMCC1, TMCO6, TMED1, TMED2, TMED8, TMEM109, TMEM129, TMEM134, TMEM139, TMEM143, TMEM167B, TMEM170A, TMEM175, TMEM176A, TMEM176B, TMEM179B, TMEM183A, TMEM192, TMEM219, TMEM220, TMEM230, TMEM25, TMEM254, TMEM255B, TMEM259, TMEM45A, TMEM50B, TMEM59, TMEM63A, TMEM63B, TMEM94, TMPRSS2, TMPRSS6, TMPRSS9, TMX3, TNFAIP2, TNFAIP3, TNFRSF14, TNFSF12-TNFSF13, TNIP1, TNPO1, TNRC6B, TNS3, TOLLIP, TOM1, TOM1L1, TOP1MT, TOR1AIP1, TOR1AIP2, TOR1B, TP53I11, TP53I13, TPM2, TPMT, TPR, TPRA1, TPST2, TRABD, TRAP1, TRAPPC9, TRIB1, TRIB2, TRIM26, TRIM35, TRIM55, TRIOBP, TRIP10, TRIP11, TRMT11, TRPC4AP, TRPT1, TSC22D1, TSEN54, TSKU, TSPAN1, TSPAN12, TSPAN14, TSPAN4, TSPAN9, TSPOAP1, TST, TTC17, TTC31, TTC38, TTC39C, TTF2, TTPA, TTR, TUBE1, TUBG2, TUBGCP5, TUT4, TUT7, TWF1, TXNDC11, TXNRD1, TYK2, TYW1, U2SURP, UAP1, UBA1, UBA7, UBAC2, UBAP1, UBAP2L, UBE2D3, UBE4A, UBL7, UBR4, UBTF, UBXN10, UCK1, UCKL1, UFC1, UGGT2, UGP2, UGT1A6, UGT2B10, UGT2B15, UGT2B4, UGT2B7, UGT3A1, UHMK1, ULK4, UMAD1, UNC5CL, UNKL, UPB1, UPP2, UROC1, UROD, UROS, USH2A, USO1, USP11, USP15, USP18, USP20, USP28, USP30, USP33, USP36, USP39, USP47, USP8, USPL1, UTRN, VAC14, VASP, VAV2, VCAM1, VDAC1, VEZF1, VEZT, VGLL4, VIPR1, VNN1, VPS13A, VPS9D1, VRK3, VSIG4, VTN, VWCE, WAC, WAPL, WARS1, WASHC1, WASHC2A, WASHC2C, WASHC5, WBP1L, WBP2, WDR13, WDR3, WDR37, WDR44, WDR55, WDR59, WDR70, WDR77, WLS, WNK3, WNT5B, WWP2, XAF1, XPC, XRCC5, XRN2, XYLB, YARS1, YBX1, YBX3, YIF1A, YIF1B, YIPF1, YIPF2, YTHDF2, YTHDF3, YY1AP1, ZBTB16, ZBTB20, ZBTB35, ZBTB48, ZBTB7B, ZC3H12A, ZC3H13, ZC3H14, ZCCHC2, ZCCHC24, ZDHHC12, ZDHHC16, ZFAND2A, ZFAND6, ZFX, ZFYVE27, ZG16, ZHX2, ZMAT5, ZMYM2, ZNF106, ZNF133, ZNF140, ZNF146, ZNF148, ZNF181, ZNF185, ZNF207, ZNF217, ZNF236, ZNF274, ZNF282, ZNF30, ZNF302, ZNF32, ZNF331, ZNF335, ZNF343, ZNF362, ZNF385B, ZNF407, ZNF430, ZNF438, ZNF44, ZNF444, ZNF446, ZNF511-PRAP1, ZNF584, ZNF592, ZNF598, ZNF600, ZNF638, ZNF641, ZNF655, ZNF664, ZNF680, ZNF7, ZNF76, ZNF771, ZNF84, ZNF862, ZNG1A, ZNG1B, ZNG1C, ZNG1E, ZNG1F, ZNHIT1, ZSCAN18, ZSCAN21, ZYX
